Source: Rummagene, which extracts columns of genes from supplementary tables. Genes are given as human symbols even where the study used another organism, and not in the table's order.

Genes (32): FZD1 FZD10 FZD2 FZD3 FZD4 FZD5 FZD6 FZD7 FZD8 FZD9 ROR1 ROR2 RYK WNT1 WNT10A WNT10B WNT11 WNT16 WNT2 WNT2B WNT3 WNT3A WNT4 WNT5A WNT5B WNT6 WNT7A WNT7B WNT8A WNT8B WNT9A WNT9B
Column: 41569_2022_Article_718.nxml--Protein
Caption: Wg gene24. This gene was later found to be homologous to the mammalian gene INT**1**  Overview of WNT ligands, receptors and associated pathwaysCanonicalWNT ligandsWNT1WNT2WNT2BWNT3WNT3AWNT4WNT5AWNT5BWNT6WNT7AWNT7BWNT8AWNT8BWNT9AWNT9BWNT10AWNT10BWNT11WNT16ReceptorsFZD1FZD2FZD3FZD4FZD5FZD6FZD7FZD8FZD9FZD10LRP1, LRP5, LRP6ROR1ROR2RYK

Paper: PMC9191761
